Paper: PMC6830814
Gene lists read by software from the paper's tables and supplementary files (Rummagene). Names were converted to human gene symbols, whatever the organism studied; row order is not kept.

Column: pgen.1008464.s010.xlsx-Phenotypes-Unnamed_4
Caption: missense mutations might impact other steps of the splicing reaction besides early spliceosome assembly (**S3 Table**)  Information and phenotypes of the RNAi splicing screen.(XLSX)  Click here for additional data file
Genes (97): BUD13 CACTIN CDC40 CDC5L CRNKL1 CWC22 DDX23 DDX39A DDX3X DDX46 DHX15 DHX16 DHX38 DHX8 DHX9 DNAJC21 DNAJC8 EFTUD2 EIF4A3 ESS2 EXOSC10 GPATCH1 IK INTS6 ISY1 KIN MAGOH MFAP1 MTREX NCBP1 NCBP2 NUDT21 PAXBP1 PLRG1 PPIL1 PPIL2 PPP1R8 PPWD1 PRP4K PRPF18 PRPF19 PRPF3 PRPF39 PRPF4 PRPF6 PRPF8 PUF60 RBM17 RBM22 RBM39 RBM8A RBMX2 RNF113A RNPS1 SART1 SF1 SF3A1 SF3A2 SF3A3 SF3B1 SF3B2 SF3B3 SF3B4 SF3B5 SF3B6 SFSWAP SLU7 SMNDC1 SMU1 SNRNP70 SNRPA SNRPA1 SNRPB SNRPB2 SNRPD3 SNRPE SNRPF SNRPG SNU13 SNW1 SREK1 SRRM2 SRRT SRSF2 SRSF7 TARDBP TCERG1 TFIP11 THOC2 THOC5 TIAL1 U2AF1 U2AF2 U2SURP USP39 XAB2 ZMAT2
